Source: Rummagene, which extracts columns of genes from supplementary tables. Genes are given as human symbols even where the study used another organism, and not in the table's order.

Genes (6): SCN1A HTR2C RYR2 KCNH2 KCNA1 KCNQ1
Column: v1.xml-Table_1-Gene

Paper: PMC4565133
